Paper: PMC7063047
Source: Rummagene, which extracts columns of genes from supplementary tables. Genes are given as human symbols even where the study used another organism, and not in the table's order.

Column: 41467_2020_Article_15059.nxml--Gene_name
Caption: has been complemented by the concept of mitotic transcription20. To investigate the possibility that WT**1**  Genes regulated by phosphorylated USP9X and WT1CXCL8KRT17THBS1INSL4FBLN1TAGLNGLIPR1MYL12AHSPA5
Genes (9): INSL4 KRT17 MYL12A CXCL8 TAGLN FBLN1 GLIPR1 THBS1 HSPA5
